Paper: PMC10891285
Gene lists read by software from the paper's tables and supplementary files (Rummagene). Names were converted to human gene symbols, whatever the organism studied; row order is not kept.

Column: mmc1.xlsx-NK_activating_receptor-NK_inhibtory_receptor
Genes (11): SIGLEC9 PDCD1 KLRC1 LAG3 KLRG1 LAIR1 KLRD1 TIGIT CTLA4 CD96 LILRB1

Column: mmc1.xlsx-NK_activating_receptor-Chemokine
Genes (31): CCL15 CCL22 CCL3L3 CCL4L2 CXCL9 CX3CL1 CXCL3 CCL23 CCL4 CCL1 CCL2 CCL14 CXCL16 CCL20 CXCL14 CXCL8 CXCL2 CCL3 CXCL17 CCL17 CCRL2 CCL25 CCL18 CCL27 CCL3L1 CCL5 CCL13 CCL19 CCL16 CCL28 CXCL5

Column: mmc1.xlsx-NK_activating_receptor-Chemokine_receptor
Genes (17): CCR1 CXCR4 CXCR6 CCR10 CCR4 CXCR1 CX3CR1 CCR9 CXCR3 CCR5 CCR3 CXCR2 CCR2 CXCR5 CCR6 CCR8 CCR7

Column: mmc1.xlsx-NK_activating_receptor-Cytotoxicity
Genes (9): GZMH GZMB FASLG TNFSF10 GZMM PRF1 GZMA GZMK CXCR1

Column: mmc1.xlsx-NK_activating_receptor-Infammatory_cytokine
Genes (7): IL1B IL15 IFNG IL7 TNF IL1A IL12A

Column: mmc1.xlsx-NK_activating_receptor-Immunosuppression
Genes (6): IL13 TGFBR3 TGFBR2 IL10 IL23A TGFB1

Column: mmc1.xlsx-NK_activating_receptor-Anti-apoptosis
Genes (8): BCL2 BCL2L1 BMF BAX BCL2L11 BAK1 BID MCL1

Column: mmc1.xlsx-NK_activating_receptor-Proliferation
Genes (5): PLK1 PCNA MKI67 FOXM1 AURKA

Column: mmc2.xlsx-Chemokine_Chemokine_receptor-Chemokine_Chemokine_receptor
Genes (48): CXCR5 CXCR1 CXCR3 CXCL2 CCL13 CCR6 CCL20 CXCL16 CCR3 CCR8 CCL16 CCL3 CXCL9 CCL3L1 CCR4 CCR1 CCL22 CCL18 CCL1 CCL2 CXCL5 CCL15 CCR7 CXCR4 CCL19 CCL28 CCL23 CCL5 CCL25 CXCL17 CCL17 CCL27 CCRL2 CCR5 CXCL14 CX3CR1 CXCR6 CXCR2 CCR2 CXCL3 CCR10 CCL14 CCL4 CCL3L3 CCR9 CXCL8 CCL4L2 CX3CL1
